Paper: PMC11903611
Source: Rummagene, which extracts columns of genes from supplementary tables. Genes are given as human symbols even where the study used another organism, and not in the table's order.

Column: 40620_2024_2126_MOESM1_ESM.xlsx-Glomeruli_NoProteinDetected-Ensembl_gene_ID
Genes (632): AAK1 ABAT ABCB1 ABHD10 ACAA1 ACAA2 ACAD11 ACADM ACADSB ACIN1 ACLY ACO1 ACOT1 ACOX2 ACSF2 ACSL1 ACSM2A ACSM2B ACSS1 ACSS3 ACTC1 ACY1 ADH1B AGMAT AGRN AGT AGTRAP AHCYL1 AHSG AIFM1 AIMP2 AK1 AK2 AK4 AKR1A1 AKR1C1 AKR1C3 ALAD ALDH1A1 ALDH1B1 ALDH1L1 ALDH3A2 ALDH7A1 ALDH8A1 ALDOB ALDOC AMBP ANK1 ANK2 ANK3 ANPEP ANXA1 ANXA3 ANXA4 ANXA5 AOC1 AOC3 AP2B1 APCS APEH API5 APOA1 APOB APOC3 APOE APP ARG1 ARHGEF2 ARL6IP5 ARL8A ARL8B ARPC1B ASL ASPN ATP11C ATP1A2 ATP1B1 ATP2A2 ATP5F1C ATP5F1D ATP6V1B1 ATP6V1B2 ATP6V1C1 ATP6V1D ATP6V1E1 AUH BBOX1 BCAM BCAP31 BDH2 BHMT BHMT2 BICD2 BPHL BSG C1QB C1QC C4A C4B C5 C6 C7 C8B C8G CA2 CACNA2D1 CALB1 CALD1 CAMK2D CAMK2G CAND2 CAP1 CAP2 CAPG CAV1 CAVIN2 CBR1 CCDC6 CCT2 CCT4 CCT6A CCT8 CD109 CD59 CD81 CDH16 CDH5 CDIPT CES2 CFH CFHR1 CHDH CISD1 CKB CLTA CLU CNDP2 CNN2 CNP CNTN1 COL3A1 COL4A2 COL5A1 COL6A1 COL6A3 COPB1 COPS3 COQ9 CORO1A COTL1 COX5A COXFA4 CPM CPNE2 CPT2 CRAT CRB2 CRK CROCC CRYAA CRYAB CRYL1 CRYM CSE1L CSK CSTA CTNNA2 CUBN CUL3 CUL4B CUTA CYB5B DAB2 DBT DCD DCTN5 DCXR DDB1 DDC DDI2 DDX3Y DES DHX15 DMD DMGDH DNAJA2 DPEP1 DPP6 DPYS DSP DTNA ECHDC2 ECHS1 ECI2 EEF1G EHHADH EIF3E EIF3L EIF3M EIF4B EIF5A ELOVL1 EMILIN1 EPB41 EPB41L3 EPHX1 EPN2 EPPK1 ERG28 ERMP1 ESD ETF1 ETFDH EXOC8 F11R F13A1 F2 FABP4 FAF2 FAH FAHD1 FAM162A FARSA FASN FBL FBLN5 FBN1 FBP1 FBP2 FCGRT FDPS FDX1 FGA FGB FGG FHL1 FKBP2 FLNC FLT1 FMNL2 FMO1 FN3K FTCD FTH1 FTL GAPDHS GATM GBP1 GGT1 GK GLS GLYAT GLYATL1 GMPPA GNA11 GNA13 GNAO1 GORASP2 GOT1 GPD1 GPI GPX1 GPX3 GRHPR GSTA2 GSTK1 GSTO1 GYPA HACD3 HADHA HAGH HBD HCK HDLBP HEBP1 HGD HIBADH HLA-DRB1 HM13 HMGCL HMGCS2 HOGA1 HP HPD HPR HPX HRG HSD11B2 HSD17B11 HSD17B4 HSP90AA1 HSP90B1 HSPA1L HSPA2 HSPG2 HTRA1 HYOU1 IARS1 IBA57 IDH1 IGSF8 IMMT INHBE ISYNA1 ITGA2B ITGA5 ITGA6 ITGB3 ITIH1 ITIH2 ITIH4 ITSN1 JCHAIN KHK KIF13B KNG1 KRT13 KRT16 KRT17 KRT18 KRT19 KRT5 KRT7 KRT8 LAMA2 LAMA4 LAMA5 LAMB1 LARS1 LBP LCP1 LDHB LETM1 LGALS3 LIN7A LIN7C LMAN2 LPA LPCAT2 LRP1 LRP2 LRRC59 LSM3 LUM LZTFL1 MACROH2A2 MAGI1 MAGT1 MAP1A MAP2K1 MAPK10 MAPK14 MAPK8IP3 MAPRE2 MAPT MAT2A MATN2 MBOAT7 MCCC2 MFGE8 MGAM MGP MGST2 MIA3 MMP9 MPP1 MTCH2 MTPN MYH11 MYH14 NAMPT NAP1L4 NAPRT NAT8 NAXE NCK2 NCKAP1 NDUFA10 NDUFA9 NDUFB4 NDUFB7 NDUFB8 NDUFB9 NDUFS1 NDUFS3 NDUFV1 NEBL NEDD4L NEK9 NFASC NFKB2 NIBAN1 NID1 NME1 NME1-NME2 NME3 NNT NOP58 NOS1AP NRP1 NUBPL NUP54 OGDHL OPA1 PABPC1 PABPC4 PACSIN2 PAH PBLD PCCA PCCB PCK1 PCK2 PDCD4 PDHB PDXDC1 PDZK1 PEA15 PEBP1 PFKL PFN2 PGRMC1 PGRMC2 PHLDB2 PIN1 PKLR PLAA PLG PLS1 PNP PON1 POR POSTN PPM1G PPP2R1B PPP2R2A PRDX2 PRDX5 PRKAA1 PRKAR1A PRKCA PRMT1 PRODH2 PRPSAP2 PRSS3 PRX PSAT1 PSMA3 PSMA4 PSMB3 PSMC1 PSMD14 PSMD2 PSMF1 PTGES2 PTGIS PTGR1 PTMA PTPN23 PXDN PYGB PYGL QARS1 RAB14 RAB1A RAB1B RAB35 RALB RARS1 RBM3 RCN1 RCN2 RDH11 RDH13 RDX RFTN1 RHOG RIDA RNPEP ROCK2 RPL10A RPL11 RPL12 RPL13 RPL13A RPL18 RPL18A RPL19 RPL24 RPL28 RPL30 RPL6 RPL9 RPLP0 RPN2 RPS10 RPS2 RPS20 RPS21 RPS24 RPS28 RPS3A RTN1 RTN3 RTN4 RUVBL1 RUVBL2 S100A9 SACM1L SARS1 SCCPDH SCP2 SCRIB SDHA SEC61B SEPTIN11 SEPTIN5 SEPTIN6 SEPTIN8 SERPINA1 SERPINA3 SERPINA5 SERPINB1 SERPIND1 SERPINF2 SERPING1 SF3B4 SFXN1 SFXN2 SH3GL2 SH3GLB2 SHMT1 SKIC3 SLC25A11 SLC25A13 SLC25A4 SLC25A5 SLC25A6 SLC27A2 SLC27A3 SLC2A1 SLC3A2 SLC44A2 SLC4A1 SLC4A4 SLC6A19 SMIM20 SMIM24 SNAP23 SNAP29 SNX12 SNX5 SORBS1 SORD SPAG9 SRGAP2 SRI SRSF5 SSBP1 SSR1 SSR4 SSRP1 ST13 STAT5B STIM1 STIP1 STT3A STUB1 STX7 STXBP1 STXBP2 STXBP3 SULT1A1 SULT1A4 SUMF2 SUMO3 SVIL SWAP70 SYNGR2 SYNPO2 TACC2 TAGLN TAGLN2 TAX1BP3 TBC1D9B TBCD TCP1 TEK TF TFRC TGFBI TGM2 TIMM50 TKFC TLN2 TM9SF2 TMOD1 TMX1 TNC TNPO2 TPM1 TRAPPC3 TRIM25 TTC38 TTR TUBB2A TUBB2B TUBB4A TXNDC5 TYMP UACA UBA6 UBE2N UBR4 UCHL1 UCHL3 UFL1 UGDH UGP2 UGT1A6 UMOD UPF1 UQCRQ VDAC1 VIL1 VPS4B VPS52 VTN VWF XPNPEP1 XPNPEP3 ZNF185

Column: 40620_2024_2126_MOESM1_ESM.xlsx-Glomeruli_NoProteinDetected-Gene_symbol
Genes (634): AAK1 ABAT ABCB1 ABHD10 ACAA1 ACAA2 ACAD11 ACADM ACADSB ACIN1 ACLY ACO1 ACOT1 ACOX2 ACSF2 ACSL1 ACSM2A ACSM2B ACSS1 ACSS3 ACTC1 ACY1 ADH1B AGMAT AGRN AGT AGTRAP AHCYL1 AHSG AIFM1 AIMP2 AK1 AK2 AK4 AKR1A1 AKR1C1 AKR1C3 ALAD ALDH1A1 ALDH1B1 ALDH1L1 ALDH3A2 ALDH7A1 ALDH8A1 ALDOB ALDOC AMBP ANK1 ANK2 ANK3 ANPEP ANXA1 ANXA3 ANXA4 ANXA5 AOC1 AOC3 AP2B1 APCS APEH API5 APOA1 APOB APOC3 APOE APP ARG1 ARHGEF2 ARL6IP5 ARL8A ARL8B ARPC1B ASL ASPN ATP11C ATP1A2 ATP1B1 ATP2A2 ATP5F1C ATP5F1D ATP6V1B1 ATP6V1B2 ATP6V1C1 ATP6V1D ATP6V1E1 AUH BBOX1 BCAM BCAP31 BDH2 BHMT BHMT2 BICD2 BPHL BSG C1QB C1QC C4A C4B C5 C6 C7 C8B C8G CA2 CACNA2D1 CALB1 CALD1 CAMK2D CAMK2G CAND2 CAP1 CAP2 CAPG CAV1 CAVIN2 CBR1 CCDC6 CCT2 CCT4 CCT6A CCT8 CD109 CD59 CD81 CDH16 CDH5 CDIPT CES2 CFH CFHR1 CHDH CISD1 CKB CLTA CLU CNDP2 CNN2 CNP CNTN1 COL3A1 COL4A2 COL5A1 COL6A1 COL6A3 COPB1 COPS3 COQ9 CORO1A COTL1 COX5A COXFA4 CPM CPNE2 CPT2 CRAT CRB2 CRK CROCC CRYAA CRYAB CRYL1 CRYM CSE1L CSK CSTA CTNNA2 CUBN CUL3 CUL4B CUTA CYB5B DAB2 DBT DCD DCTN5 DCXR DDB1 DDC DDI2 DDX3Y DES DHX15 DMD DMGDH DNAJA2 DPEP1 DPP6 DPYS DSP DTNA ECHDC2 ECHS1 ECI2 EEF1G EHHADH EIF3E EIF3L EIF3M EIF4B EIF5A ELOVL1 EMILIN1 EPB41 EPB41L3 EPHX1 EPN2 EPPK1 ERG28 ERMP1 ESD ETF1 ETFDH EXOC8 F11R F13A1 F2 FABP4 FAF2 FAH FAHD1 FAM162A FARSA FASN FBL FBLN5 FBN1 FBP1 FBP2 FCGRT FDPS FDX1 FGA FGB FGG FHL1 FKBP2 FLNC FLT1 FMNL2 FMO1 FN3K FTCD FTH1 FTL GAPDHS GATM GBP1 GGT1 GK GLS GLYAT GLYATL1 GMPPA GNA11 GNA13 GNAO1 GORASP2 GOT1 GPD1 GPI GPX1 GPX3 GRHPR GSTA2 GSTK1 GSTO1 GYPA HACD3 HADHA HAGH HBD HCK HDLBP HEBP1 HGD HIBADH HLA-DRB1 HM13 HMGCL HMGCS2 HOGA1 HP HPD HPR HPX HRG HSD11B2 HSD17B11 HSD17B4 HSP90AA1 HSP90B1 HSPA1L HSPA2 HSPG2 HTRA1 HYOU1 IARS1 IBA57 IDH1 IGSF8 IMMT INHBE ISYNA1 ITGA2B ITGA5 ITGA6 ITGB3 ITIH1 ITIH2 ITIH4 ITSN1 JCHAIN KHK KIF13B KNG1 KRT13 KRT16 KRT17 KRT18 KRT19 KRT5 KRT7 KRT8 LAMA2 LAMA4 LAMA5 LAMB1 LARS1 LBP LCP1 LDHB LETM1 LGALS3 LIN7A LIN7C LMAN2 LPA LPCAT2 LRP1 LRP2 LRRC59 LSM3 LUM LZTFL1 MACROH2A2 MAGI1 MAGT1 MAP1A MAP2K1 MAPK10 MAPK14 MAPK8IP3 MAPRE2 MAPT MAT2A MATN2 MBOAT7 MCCC2 MFGE8 MGAM MGP MGST2 MIA3 MMP9 MPP1 MT-CO2 MT-ND4 MTCH2 MTPN MYH11 MYH14 NAMPT NAP1L4 NAPRT NAT8 NAXE NCK2 NCKAP1 NDUFA10 NDUFA9 NDUFB4 NDUFB7 NDUFB8 NDUFB9 NDUFS1 NDUFS3 NDUFV1 NEBL NEDD4L NEK9 NFASC NFKB2 NIBAN1 NID1 NME1 NME1-NME2 NME3 NNT NOP58 NOS1AP NRP1 NUBPL NUP54 OGDHL OPA1 PABPC1 PABPC4 PACSIN2 PAH PBLD PCCA PCCB PCK1 PCK2 PDCD4 PDHB PDXDC1 PDZK1 PEA15 PEBP1 PFKL PFN2 PGRMC1 PGRMC2 PHLDB2 PIN1 PKLR PLAA PLG PLS1 PNP PON1 POR POSTN PPM1G PPP2R1B PPP2R2A PRDX2 PRDX5 PRKAA1 PRKAR1A PRKCA PRMT1 PRODH2 PRPSAP2 PRSS3 PRX PSAT1 PSMA3 PSMA4 PSMB3 PSMC1 PSMD14 PSMD2 PSMF1 PTGES2 PTGIS PTGR1 PTMA PTPN23 PXDN PYGB PYGL QARS1 RAB14 RAB1A RAB1B RAB35 RALB RARS1 RBM3 RCN1 RCN2 RDH11 RDH13 RDX RFTN1 RHOG RIDA RNPEP ROCK2 RPL10A RPL11 RPL12 RPL13 RPL13A RPL18 RPL18A RPL19 RPL24 RPL28 RPL30 RPL6 RPL9 RPLP0 RPN2 RPS10 RPS2 RPS20 RPS21 RPS24 RPS28 RPS3A RTN1 RTN3 RTN4 RUVBL1 RUVBL2 S100A9 SACM1L SARS1 SCCPDH SCP2 SCRIB SDHA SEC61B SEPTIN11 SEPTIN5 SEPTIN6 SEPTIN8 SERPINA1 SERPINA3 SERPINA5 SERPINB1 SERPIND1 SERPINF2 SERPING1 SF3B4 SFXN1 SFXN2 SH3GL2 SH3GLB2 SHMT1 SKIC3 SLC25A11 SLC25A13 SLC25A4 SLC25A5 SLC25A6 SLC27A2 SLC27A3 SLC2A1 SLC3A2 SLC44A2 SLC4A1 SLC4A4 SLC6A19 SMIM20 SMIM24 SNAP23 SNAP29 SNX12 SNX5 SORBS1 SORD SPAG9 SRGAP2 SRI SRSF5 SSBP1 SSR1 SSR4 SSRP1 ST13 STAT5B STIM1 STIP1 STT3A STUB1 STX7 STXBP1 STXBP2 STXBP3 SULT1A1 SULT1A4 SUMF2 SUMO3 SVIL SWAP70 SYNGR2 SYNPO2 TACC2 TAGLN TAGLN2 TAX1BP3 TBC1D9B TBCD TCP1 TEK TF TFRC TGFBI TGM2 TIMM50 TKFC TLN2 TM9SF2 TMOD1 TMX1 TNC TNPO2 TPM1 TRAPPC3 TRIM25 TTC38 TTR TUBB2A TUBB2B TUBB4A TXNDC5 TYMP UACA UBA6 UBE2N UBR4 UCHL1 UCHL3 UFL1 UGDH UGP2 UGT1A6 UMOD UPF1 UQCRQ VDAC1 VIL1 VPS4B VPS52 VTN VWF XPNPEP1 XPNPEP3 ZNF185

Column: 40620_2024_2126_MOESM1_ESM.xlsx-Tubules_NoProteinDetected-Ensembl_gene_ID; 40620_2024_2126_MOESM1_ESM.xlsx-Tubules_NoProteinDetected-Gene_symbol
Genes (167): ABCC4 ACTC1 ADSS1 AGL AHSG AK1 AKR1B1 ALDOC AMBP ANK1 AOC3 APCS APOA1 APOB APOC3 ASPN ATP13A1 ATP1A2 C4A C4B C5 C7 C8B C8G CAND2 CAVIN2 CCT2 CD81 CFH CLU CNN1 CNN2 COL3A1 COL4A2 COL5A1 COL6A1 COL6A3 COL7A1 CORO1A CP CROCC CRYAA CSE1L CSK CSTB CTNNA2 CYP17A1 CYSTM1 DES DPYSL3 DSP EEF1G EIF3L EIF5A ELN EMILIN1 EPB41 EPHX1 F13A1 F2 FARSB FASN FBN1 FBP2 FDXR FGA FLNC FN3K FYN GAPDHS GNAO1 GPX3 HBD HCK HLA-DRB1 HM13 HOOK1 HP HPR HPX HSP90AA1 HSPA1B HSPA1L HSPA4L HSPB6 HYOU1 ITGB3 ITIH1 ITIH2 ITIH4 JCHAIN KRT13 KRT16 KRT17 KRT5 LAMA4 LAMA5 LAMC1 LBP LCP1 LRP1 LUM MAP2K4 MAPK10 MATN2 MUC13 MYH11 MYL12A MYL9 NID1 NPNT NUP155 OGN PAK2 PDGFRB PDLIM1 PDLIM7 PLVAP PON1 PRSS3 PSMD11 PTPN6 QDPR RAB13 RAC1 RARS1 RBM3 RCN2 RMDN1 ROCK2 RPL11 RPS24 RTN4 SELENOO SERPINA4 SERPINB1 SERPIND1 SERPINF2 SERPING1 SH3GL2 SLC67A1 SPTB SRI SSR4 SSRP1 SWAP70 SYNPO TAGLN TF TGFB1I1 TGFBI TGM2 TMEM43 TMX1 TNC TNS2 TPM1 TPSB2 TUBB2A TUBB2B TUBB4A UBA6 UGT2A3 VCAN VIM VWF ZYX

Column: 40620_2024_2126_MOESM1_ESM.xlsx-Glomeruli_NoRNADetected-Ensembl_gene_ID; 40620_2024_2126_MOESM1_ESM.xlsx-Glomeruli_NoRNADetected-Gene_symbol
Genes (59): ADCYAP1R1 CALN1 CDC25C CDCA2 CENPA CLEC4C COX8C CXCR5 DEPDC1 DPYSL4 ELOA2 ERN2 H1-5 H1-7 H2AC1 H2AC12 H2AC13 H2AC14 H2AC17 H2AC21 H2AC4 H2AC7 H2BC12L H2BC13 H2BC17 H2BC26 H2BC3 H3-4 H3C1 H3C13 H3C14 H3C15 H3C7 H3C8 H4C1 H4C11 H4C4 H4C6 HAND2 HASPIN HES5 HTR1E HTR7 IRF7 KASH5 MAST1 MTUS2 NIPAL4 NKX3-2 NPIPB9 PIK3R6 PLA2G5 RPA4 RTL1 SETSIP TRARG1 TUBB1 VWC2 ZBTB12

Column: 40620_2024_2126_MOESM1_ESM.xlsx-Tubules_NoRNADetected-Ensembl_gene_ID
Genes (116): ADCYAP1R1 APOA4 ASIC5 C6orf118 CALB2 CAPN9 CDC25C CDCA2 CENPA CERS3 CHRM2 CLEC4C CLPSL2 CLVS1 CXCR5 DCLK3 DCX DEPDC1 DLX1 DMP1 DPYSL4 DSG1 E2F8 ELOA2 ERCC6L ERN2 FAM221B FGF19 FIBCD1 FRRS1L GBP6 GRIN2D GSDMC H1-7 H2AC1 H2AC12 H2AC13 H2AC17 H2AC21 H2AC4 H2AC7 H2BC12L H2BC13 H2BC17 H2BC26 H2BC3 H3-4 H3C1 H3C13 H3C14 H3C15 H3C8 H4C1 H4C11 H4C4 H4C6 HAND2 HASPIN HES5 HTR1E HTR5A IGF2BP3 IL12B IRF7 ISL1 KASH5 KCNH8 KIAA0319 KIF15 KISS1R LIN28A LRFN2 LRRC56 MMP13 MS4A8 MTUS2 MUC5AC NEUROD1 NIPAL4 NKX2-2 NKX3-2 NLRP12 NLRP9 NPIPB9 NPY4R PADI1 PIK3R6 PLA2G5 RNF17 RPA4 RPEL1 SERPINB5 SETSIP SLC28A3 SLC46A2 SPDYE17 SPDYE21 SPHKAP SPOCD1 SUN3 TAS1R1 TBC1D3G TMIGD2 TMPRSS11A TRARG1 TSPAN16 TTC9B TUBB1 TXNDC2 UBE2L5 UPK3A VWA5B2 VWC2 WNT10B XDH ZBTB12

Column: 40620_2024_2126_MOESM1_ESM.xlsx-Tubules_NoRNADetected-Gene_symbol
Genes (115): ADCYAP1R1 APOA4 ASIC5 C6orf118 CALB2 CAPN9 CDC25C CDCA2 CENPA CERS3 CHRM2 CLEC4C CLPSL2 CLVS1 CXCR5 DCLK3 DCX DEPDC1 DLX1 DMP1 DPYSL4 DSG1 E2F8 ELOA2 ERCC6L ERN2 FAM221B FGF19 FIBCD1 FRRS1L GBP6 GRIN2D GSDMC H1-7 H2AC1 H2AC12 H2AC13 H2AC17 H2AC21 H2AC4 H2AC7 H2BC12L H2BC13 H2BC17 H2BC26 H2BC3 H3-4 H3C1 H3C13 H3C14 H3C15 H3C8 H4C1 H4C11 H4C4 H4C6 HAND2 HASPIN HES5 HTR1E HTR5A IGF2BP3 IL12B IRF7 ISL1 KASH5 KCNH8 KIAA0319 KIF15 KISS1R LIN28A LRFN2 LRRC56 MMP13 MS4A8 MTUS2 MUC5AC NEUROD1 NIPAL4 NKX2-2 NKX3-2 NLRP12 NLRP9 NPIPB9 NPY4R PADI1 PIK3R6 PLA2G5 RNF17 RPA4 RPEL1 SERPINB5 SETSIP SLC28A3 SLC46A2 SPDYE9 SPHKAP SPOCD1 SUN3 TAS1R1 TBC1D3G TMIGD2 TMPRSS11A TRARG1 TSPAN16 TTC9B TUBB1 TXNDC2 UBE2L5 UPK3A VWA5B2 VWC2 WNT10B XDH ZBTB12
